Source: Rummagene, which extracts columns of genes from supplementary tables. Genes are given as human symbols even where the study used another organism, and not in the table's order.

Genes (22): ACCS, AMH, ANXA6, BMP8A, CCNA1, CCND2, CCR2, DECR2, EPHB2, FES, GABBR1, GTF3A, IGFBP2, IL15RA, MMP25, MX1, PNKP, PRDX2, RIN1, S100A9, TMEM127, ZYX
Column: 41598_2025_7962_MOESM5_ESM.xlsx-Sheet1-Unnamed_5

Paper: PMC12223304
